Source: Rummagene, which extracts columns of genes from supplementary tables. Genes are given as human symbols even where the study used another organism, and not in the table's order.

Genes (767): ABCF1, ABHD14B, ABHD17B, ABHD3, ACAD10, ACAD9, ACAP2, ACIN1, ACOT13, ACOT8, ACSL1, ACTR6, ADAM28, ADAM8, ADAMTS13, ADAT2, ADGRG5, ADI1, ADPGK, ADPRS, AEBP2, AK2, AKNA, ALDH9A1, ALG13, ALG6, ALKBH5, ANKMY1, ANKRD26, ANXA6, AP3B1, APOBEC3G, ARB2A, ARHGDIA, ARHGEF3, ARID1B, ARID2, ARK2N, ARL14EP, ARL2, ARL8A, ARMH3, ASB1, ASB2, ASCC2, ASF1A, ATAD2B, ATF7IP2, ATOX1, ATP10D, ATP5MC3, ATP5PD, ATP6V0A1, ATP6V1B2, ATP6V1D, ATPAF1, B3GALT4, BABAM1, BACH2, BCAR3, BCL7B, BET1L, BHLHE40, BHLHE41, BLCAP, BLM, BLVRA, BPIFA2, BRAP, BTBD9, BTN3A2, C14orf119, C19orf25, C19orf53, C1orf162, C1orf52, CALM2, CAMK1D, CAPG, CAPNS1, CAPZB, CARS1, CASC3, CASP4, CBLL1, CBX1, CCDC141, CCDC146, CCDC167, CCDC82, CCDC9, CCDC90B, CCND2, CCND3, CCR5, CCR7, CD27, CD2AP, CD3G, CD40, CD58, CD6, CD72, CDC16, CDC23, CDC25B, CDCA7, CDK5R1, CDK5RAP2, CDK5RAP3, CDKN1A, CENPH, CEP350, CHD6, CHLSN, CHMP1B, CHMP4A, CHMP7, CINP, CIRSR, CLCN7, CLIP2, CLTB, CLTC, CNOT4, COA1, COA4, COG7, COIL, COL4A3, COMMD10, COMMD7, COMMD9, COPS9, COX20, CSGALNACT1, CSNK1A1, CSTF2T, CTBP1, CTR9, CTSA, CTSC, CTSH, CWF19L2, CXCR5, CYB5A, CYB5R3, CYC1, CYRIB, CYTH1, CYTH4, DAGLB, DAPP1, DAXX, DCAKD, DCP2, DCTN1, DDB1, DDOST, DDX20, DDX54, DECR1, DEF8, DENND3, DENND4C, DERL2, DGUOK, DHRS7, DHRSX, DHX15, DIDO1, DNAJC10, DNPH1, DOCK11, DPH2, DPH5, DPP7, DPP8, DR1, DRC9, DTX3L, DUSP2, DUSP4, DYNC2I1, DYNC2I2, DYNLT1, DYNLT3, DYRK4, E2F4, E2F5, ECHDC1, EDEM1, EEA1, EEF1A1, EEIG1, EFTUD2, EIF1AD, EIF2A, EIF2B5, EIF2S1, EIF3I, EIF4ENIF1, ELP6, EMB, ENAM, EPB41, ERC1, ERCC3, ESYT2, ETFA, ETFRF1, ETNK1, ETS1, ETV6, EWSR1, EXOSC10, FAHD1, FAM117A, FAM234B, FAM43A, FANCM, FBXW2, FCER2, FCRL4, FCRL5, FGR, FIP1L1, FKBP15, FLAD1, FN3KRP, FOXN2, FXR1, G0S2, GAN, GANC, GAPDH, GBP1, GDI2, GEMIN7, GET1, GFUS, GM2A, GMPPA, GMPR2, GNAI3, GNG7, GOLGA1, GOLGA2, GOPC, GPAM, GPANK1, GPATCH2, GPBP1L1, GPR18, GPR34, GPR82, GPX7, GRK2, GSN, GSPT1, GSS, GSTM4, GSTO1, GTF2E2, GUSB, H3-5, HACL2, HARS1, HAUS5, HAUS8, HCK, HCST, HDAC5, HDAC7, HDDC2, HERPUD2, HEXIM1, HIGD2A, HMCES, HMGCL, HNRNPC, HNRNPH2, HPS1, HPS4, HPS5, HSCB, HSD17B10, HSD17B12, HSH2D, HSPA1B, HSPB1, HTATSF1, HTN1, HTN3, IER3IP1, IFI27L2, IFIT3, IFNGR1, IK, IL27RA, IL4R, IL6, ING2, INSIG2, INTS6L, IRF2, IRF3, ISY1, ITGA4, ITGAX, ITM2C, IVD, JAK1, JCHAIN, JMJD8, KBTBD8, KDM2A, KDM3A, KDM4C, KIAA0930, KLF10, KLF11, KLF2, KLHDC3, KLHL24, L3MBTL2, LAPTM4A, LCK, LCOR, LDAF1, LDLRAD4, LILRB1, LIMK1, LMAN2, LRCH1, LRRC41, LSM6, LTAP1, LYG2, LYL1, LYN, LYRM9, MAD2L2, MAF1, MAP3K1, MAP3K14, MAP3K7CL, MAP4K1, MAPKAPK3, MARCKS, MARCKSL1, MATR3, MDH2, MEAF6, MED28, MEF2A, METTL23, MFSD1, MFSD11, MGST3, MICOS13, MIF, MIF4GD, MKRN2, MLEC, MNAT1, MPEG1, MPG, MPV17, MRPL18, MRPL27, MRPL33, MRPL41, MRPL46, MRPL50, MRPS12, MRPS26, MRPS6, MRTFA, MTA1, MX1, MX2, MXD3, MXD4, MYBBP1A, MYO1F, MZB1, NAA38, NAB1, NAGA, NAT9, NAXE, NBR1, NCOR2, NDEL1, NDUFAF3, NDUFAF4, NDUFB2, NDUFB9, NDUFS3, NDUFS5, NDUFS8, NEDD9, NEIL1, NEIL2, NELFE, NFAT5, NFATC2, NFKB1, NFKBIA, NFKBID, NFU1, NHLRC3, NIBAN3, NISCH, NMI, NOLC1, NPM1, NR4A2, NRF1, NSDHL, NSL1, NSUN5, NT5C3B, NUDT13, NUDT22, NUP210, OARD1, OCIAD2, OGDH, OMA1, ORC3, ORMDL1, OSBPL8, OSTC, OTUD1, P4HTM, PABPC1L, PACSIN2, PAIP2, PAPOLG, PARN, PCMT1, PCNX2, PDE4B, PDE4DIP, PDHB, PEBP1, PEX11B, PFKL, PGAM1, PHACTR1, PHF8, PHYHD1, PIEZO1, PIK3CG, PITPNM1, PJA1, PKIG, PLD4, PLEKHB2, PLEKHJ1, PMAIP1, PMF1, PMPCA, PNOC, POLDIP3, POLH, POLR2D, POLR3GL, POP5, PPL, PPM1M, PPP1CA, PRB3, PRB4, PRDM15, PREX1, PRH2, PRKAA1, PRKAG1, PRKAG2, PRKAR1A, PRKRA, PRKX, PRMT2, PROSER1, PRPF8, PRR27, PRR4, PRRC2B, PSMA1, PSMA3, PSMA5, PSMB2, PSMC3, PSMD7, PSMD9, PSMG3, PTBP2, PTCD3, PTK2B, PTP4A1, PTPMT1, PTPN18, PTPRS, RAB31, RAB37, RAB8A, RAB8B, RALY, RAP1A, RAPGEF1, RASSF4, RASSF5, RBM12, RBM22, RBM23, RBM38, RBM4B, RCN2, RCSD1, RELT, REPIN1, REXO4, RFTN1, RFXANK, RGCC, RGS1, RGS16, RGS2, RHOB, RHOBTB2, RHOC, RICTOR, RIT1, RNF126, RNF130, RNF149, RNF170, RNF2, RNF38, ROCK1, RPAIN, RPL11, RPL22, RPL36, RPL39L, RPS20, RPS27L, RPS28, RREB1, RRP12, RRP15, RRP7A, RSL24D1, RSRP1, S1PR1, SAMD9L, SAMSN1, SAP18, SASS6, SBF1, SCAF11, SCAMP2, SCAMP3, SDAD1, SDCCAG8, SEC11A, SEC13, SEC23B, SEL1L, SEL1L3, SELENOM, SELL, SEMA4B, SF3A3, SF3B1, SF3B2, SF3B5, SFI1, SFR1, SFT2D1, SH3BP2, SH3TC1, SHMT2, SIGLEC10, SINHCAF, SIRT5, SIT1, SLAIN2, SLAMF1, SLC1A6, SLC25A1, SLC25A11, SLC25A36, SLC25A37, SLC30A5, SLC35B1, SLC35D1, SLC71A1, SLPI, SMAD3, SMAD4, SMAP1, SMARCA2, SMARCA4, SMC3, SMCO4, SMIM11, SMIM20, SMIM8, SNU13, SNX1, SNX14, SNX9, SORL1, SPAG9, SPCS1, SPIB, SPINK2, SPINT2, SRGAP2, SRGAP2B, SRGN, SRP54, SRRT, SSNA1, SSR1, SSR2, SSR4, ST14, ST8SIA4, STAM2, STAMBPL1, STARD7, STATH, STAU1, STMN1, SUCLG2, SURF1, SYK, SYNCRIP, SYT11, SYT8, SZRD1, TAF1, TAF3, TAF9, TASOR, TBCA, TBX21, TCEANC, TCF12, TCL1A, TENT5C, TET2, TEX9, TFG, TGOLN2, THEMIS2, TIMM13, TLK1, TM2D2, TM7SF3, TMCC1, TMCO1, TMED9, TMEM109, TMEM11, TMEM123, TMEM203, TMEM219, TMEM41B, TMF1, TNFRSF13B, TNFRSF1B, TOP2B, TRIB2, TRIM22, TRIM44, TRIP12, TRMT10C, TRMT11, TRNAU1AP, TRNT1, TSC22D2, TSEN34, TSLIG1, TSLIG2, TSPAN3, TTC1, TTN, TUBA1B, TXNRD1, UBA2, UBAP1, UBE2D4, UBE2E3, UBE2G2, UBE2I, UBE2K, UBE2R2, UBLCP1, UBXN1, UCP2, UIMC1, UNC50, UNK, UNKL, UQCR10, UQCRH, USF3, USP1, USP28, USP39, UTP25, UTRN, UVRAG, VAV1, VEZT, VMA22, VOPP1, VPREB3, VPS13B, VPS13C, VPS33A, VPS41, WASF2, WASHC3, WBP2, WDR11, WDR26, WDR33, WDR43, WDR75, WDR77, WDR82, WIPF1, WNK1, XAF1, XRN1, YDJC, YEATS4, YJU2, YJU2B, YPEL3, ZBTB18, ZBTB44, ZC3H7A, ZDHHC21, ZDHHC24, ZEB2, ZMPSTE24, ZNF148, ZNF250, ZNF263, ZNF318, ZNF32, ZNF706, ZNF708, ZNF83, ZRANB3, ZRSR2, ZSCAN32, ZYX, ZZZ3
Column: NIHMS1601970-supplement-2.xls-20200113_res_CD27_CD307d_LRT_01-Unnamed_0
Caption: same time, expression of lymphoid tissue homing factors SELL (CD62L) and CCR7 was reduced (**Supplementary Table 2**)

Paper: PMC7337041
